Paper: PMC6168603
Gene lists read by software from the paper's tables and supplementary files (Rummagene). Names were converted to human gene symbols, whatever the organism studied; row order is not kept.

Column: 41467_2018_6334_MOESM4_ESM.txt--Unnamed_0
Caption: the more mature differentiation state of this organ compared to the rest (Supplementary data **1**)  Supplementary Data 1
Genes (190): ACTB, ACVR1B, ACVR2A, AQP1, AQP4, ATOH1, AXIN2, BAMBI, BDNF, BMP2, BMP4, BMP7, BRIP1, C1QL1, CALB1, CALB2, CALD1, CALM1, CCND1, CDH1, CDH2, CDKN1A, CDKN1B, CDKN2A, CDKN2D, CHRNA10, CHRNA9, CLRN1, CNTF, COL11A2, DACH1, DKK1, DLL1, DLX3, DLX5, DLX6, DUSP6, EGFR, EMX2, EN2, EPCAM, ESPN, ETV4, ETV5, EYA1, EYA2, EYA4, FBXO2, FGF10, FGF19, FGF3, FGF8, FGF9, FGFR1, FGFR2, FGFR3, FGFR4, FOXD3, FOXI1, FOXI3, FOXJ3, FZD1, FZD2, FZD3, FZD4, FZD5, FZD6, FZD7, FZD8, FZD9, GAPDH, GATA2, GATA3, GBX2, GDNF, GFAP, GJA1, GJB1, GJB2, GJB3, GJB6, GJC3, GLI1, GLI2, GLI3, GLI4, HES1, HES2, HES5, HES7, HEY1, HEY2, HMX3, HOXB1, HPRT1, ID1, ID2, ID3, ID4, ISL1, JAG1, JAG2, JAK1, KCNJ10, KCNQ4, KLF4, LBH, LFNG, LGR5, LHX2, LMX1A, LMX1B, MCM2, MSX1, MSX2, MYC, MYO15A, MYO3A, MYO6, MYO7A, NANOG, NES, NEUROD1, NEUROG1, NEUROG2, NEUROG3, NGFR, NOG, NOTCH1, NOTCH2, NOTCH3, NOTCH4, NTF3, OC90, OCM, OTOF, OTOS, OTX1, OTX2, PAX2, PAX3, PAX6, PAX7, PAX8, PCP2, PLP1, POU3F3, POU3F4, POU4F3, POU5F1, PROX1, PRPH2, PTCH1, PTCH2, PVALB, RBPJ, S100A1, SHH, SIX1, SIX4, SLC17A8, SLC1A3, SLC26A5, SLC7A14, SMO, SOX10, SOX2, SOX9, SPRY1, SPRY2, STRC, TBX2, TFAP2A, TFAP2C, TLE3, TMC1, TMC2, TMC4, TUBB3, UBC, USH1C, WNT1, WNT2B, WNT3, WNT3A, WNT6, WNT7A, WNT8A, ZIC1, ZIC2

Column: 41467_2018_6334_MOESM5_ESM.xlsx-Sheet1-gene
Caption: (Thermofisher). RNA isolation was performed in accordance with the kit manufacturer’s instructions. Quantity of **2**  Supplementary Data 2
Genes (189): ACTB, ACVR1B, ACVR2A, AQP1, AQP4, ATOH1, AXIN2, BAMBI, BDNF, BMP2, BMP4, BMP7, BRIP1, C1QL1, CALB1, CALB2, CALD1, CALM1, CCND1, CDH1, CDH2, CDKN1A, CDKN1B, CDKN2A, CDKN2D, CDX2, CHRNA10, CHRNA9, CLRN1, CNTF, COL11A2, DACH1, DKK1, DLL1, DLX3, DLX5, DLX6, DUSP6, EGFR, EMX2, EN2, EPCAM, ESPN, ETV4, ETV5, EYA1, EYA2, EYA4, FBXO2, FGF10, FGF19, FGF3, FGF8, FGF9, FGFR1, FGFR2, FGFR4, FOXD3, FOXI1, FOXI3, FOXJ3, FZD1, FZD2, FZD3, FZD4, FZD5, FZD6, FZD7, FZD8, FZD9, GAPDH, GATA2, GATA3, GBX2, GDNF, GFAP, GJA1, GJB1, GJB2, GJB3, GJB6, GJC3, GLI1, GLI2, GLI3, GLI4, HES1, HES2, HES5, HES7, HEY1, HEY2, HMX3, HOXA1, HOXB1, HPRT1, ID1, ID2, ID3, ID4, ISL1, JAG1, JAG2, JAK1, KCNJ10, KCNQ4, KLF4, LBH, LFNG, LGR5, LHX2, LMX1A, LMX1B, MCM2, MSX1, MSX2, MYC, MYO15A, MYO3A, MYO6, MYO7A, NANOG, NES, NEUROD1, NEUROG1, NEUROG2, NEUROG3, NGFR, NOG, NOTCH1, NOTCH2, NOTCH3, NOTCH4, NTF3, OC90, OCM, OTOF, OTOS, OTX1, OTX2, PAX2, PAX3, PAX6, PAX7, PAX8, PCP2, PLP1, POU3F3, POU3F4, POU4F3, POU5F1, PROX1, PRPH2, PTCH1, PTCH2, PVALB, RBPJ, S100A1, SHH, SIX1, SIX4, SLC17A8, SLC1A3, SLC26A5, SLC7A14, SMO, SOX10, SOX2, SOX9, SPRY1, SPRY2, STRC, TBX2, TFAP2A, TFAP2C, TLE3, TMC1, TMC2, TMC4, TUBB3, UBC, USH1C, WNT1, WNT2B, WNT3, WNT3A, WNT6, ZIC1, ZIC2
